Paper: PMC12833578
Gene lists read by software from the paper's tables and supplementary files (Rummagene). Names were converted to human gene symbols, whatever the organism studied; row order is not kept.

Column: main.nxml-Table_3-Phase_II_enzyme
Genes (17): GSTA1 GSTA2 GSTA5 NAT1 NAT2 SULT1A1 SULT1C2 SULT2A1 SULT4A1 UGT1A1 UGT1A5 UGT1A9 UGT2A3 UGT2B10 UGT2B15 UGT2B17 UGT2B28

Column: main.nxml-Table_6-CYP_enzyme
Genes (17): CYP1A1 CYP1A2 CYP1B1 CYP2A13 CYP2A6 CYP2A7 CYP2B6 CYP2C19 CYP2C8 CYP2C9 CYP2D6 CYP2E1 CYP2J2 CYP3A4 CYP3A5 CYP7A1 CYP8B1
